Paper: PMC3132052
Gene lists read by software from the paper's tables and supplementary files (Rummagene). Names were converted to human gene symbols, whatever the organism studied; row order is not kept.

Column: ar3309.nxml--Gene_symbol
Caption: consisting of 78 patients and 78 age and gender matched controls. A total of **2**  Validated genes by qRTPCRBCL11BDNMT1CDC25BCLSTN1VAMP5DOCK10SPOCK2ITGB7MCM3CX3CR1PTPN1EP300PPP2R1ACLEC4D
Genes (14): ITGB7, EP300, CDC25B, VAMP5, PTPN1, SPOCK2, PPP2R1A, MCM3, CLEC4D, CLSTN1, DNMT1, DOCK10, BCL11B, CX3CR1
